Paper: PMC7123062
Gene lists read by software from the paper's tables and supplementary files (Rummagene). Names were converted to human gene symbols, whatever the organism studied; row order is not kept.

Column: 978-3-319-89315-0_Chapter_2.nxml--Cardiokine
Caption: Natriuretic peptides (Table **2.5**)  Several cardiokines can serve as CVD markers (Source: [71])ANPBNPGDF8GDF15CTRP9
Genes (5): GDF15, C1QTNF9, NPPA, NPPB, MSTN
